Source: Rummagene, which extracts columns of genes from supplementary tables. Genes are given as human symbols even where the study used another organism, and not in the table's order.

Genes (62): ASCL1, BHLHE41, CEBPD, CTCF, CTCFL, E2F6, EBF1, EBF3, EGR1, EGR4, EHF, ELF3, ESR2, GABPA, HES1, HES2, INSM1, KLF10, KLF11, KLF14, KLF15, KLF16, KLF17, KLF2, KLF4, KLF5, MAZ, MSGN1, MYB, MYCN, MYF5, MYOD1, MZF1, NFIC, NFKB1, NFKB2, NFYB, NHLH1, NHLH2, NR1I2, NR5A1, PBX3, PKNOX1, REL, RELA, SP1, SP2, TCF4, TFDP1, TFE3, TP63, TP73, ZBTB14, ZBTB6, ZBTB7A, ZKSCAN5, ZNF135, ZNF148, ZNF16, ZNF263, ZNF354C, ZNF740
Column: 41467_2023_37614_MOESM5_ESM.xlsx-Sheet1-Unnamed_3; 41467_2023_37614_MOESM5_ESM.xlsx-Sheet1-Unnamed_15
Caption: region with higher accessibility (Fig. 7c). Among the 15 transcription factors, we characterized that NFKB**2**  Supplementary Data 2

Genes (62): ASCL1, BHLHE41, CEBPD, CTCF, CTCFL, E2F6, EBF1, EBF3, EGR1, EGR4, EHF, ELF3, ESR2, GABPA, HES1, HES2, INSM1, KLF10, KLF11, KLF14, KLF15, KLF16, KLF17, KLF2, KLF4, KLF5, MAZ, MEIS1, MSGN1, MYB, MYCN, MYF5, MYOD1, MZF1, NFIC, NFKB1, NFKB2, NFYB, NHLH1, NHLH2, NR1I2, NR5A1, PBX3, REL, RELA, SP1, SP2, TCF4, TFDP1, TFE3, TP63, TP73, ZBTB14, ZBTB6, ZBTB7A, ZKSCAN5, ZNF135, ZNF148, ZNF16, ZNF263, ZNF354C, ZNF740
Column: 41467_2023_37614_MOESM5_ESM.xlsx-Sheet1-Unnamed_9
Caption: region with higher accessibility (Fig. 7c). Among the 15 transcription factors, we characterized that NFKB**2**  Supplementary Data 2

Genes (462): ACOT9, ACSL4, ACTB, ADORA2A, ADRM1, AHSA1, AKIRIN2, ALDOA, ANKRD37, APOBEC3G, ARF1, ARF4, ARID4B, ARL6IP1, ATOX1, ATP1B3, ATP5F1B, ATP5MC3, ATP6V0C, BAG3, BAK1, BANF1, BATF, BCAS2, BCL2L1, BHLHE40, BRD2, BST2, BTG3, BZW1, C11orf98, C18orf32, CACYBP, CALM3, CALR, CARD16, CCL20, CCL5, CCND2, CCR8, CCT3, CCT4, CCT6A, CD28, CD69, CD7, CD74, CD82, CD83, CDC73, CDKN1A, CFLAR, CHCHD2, CHMP5, CIMAP1B, CKS2, CLIC1, CMC2, CMPK2, COPE, COPZ1, COX5A, COX6A1, CRADD, CREM, CSNK2B, CSRNP1, CST7, CTLA4, CTSC, CXCR3, CYCS, CYTIP, DCPS, DDIT3, DDIT4, DDX60, DDX60L, DESI1, DLGAP1, DNAJA1, DNAJA2, DNAJB1, DNAJB4, DNAJB6, DNPH1, DOK2, DRAP1, DTX3L, DUSP10, DUSP2, DUSP4, DUSP5, DYNLL1, DYNLT1, EBI3, ECH1, EIF2AK2, EIF4A3, EIF4G2, EMD, ENO1, EPSTI1, ETV7, EWSR1, EZR, FAAH2, FABP5, FAS, FIBP, FKBP1A, FKBP4, FOSL2, FOXP3, FRMD4B, FTH1, FTL, G3BP2, GABARAP, GABPB1, GADD45A, GADD45B, GALM, GAPDH, GBP1, GBP2, GBP4, GBP5, GCNT1, GEM, GK, GLA, GNA15, GNG2, GNG5, GPI, GRINA, GRSF1, GTF2A2, GTF2B, GTF3C6, H2AC6, H2AX, H2AZ1, H3-3B, HERC5, HERPUD1, HLA-A, HLA-B, HLA-DPA1, HLA-DQA1, HM13, HMGN1, HNRNPA3, HNRNPC, HSH2D, HSP90AA1, HSP90AB1, HSP90B1, HSPA1A, HSPA1B, HSPA5, HSPA8, HSPA9, HSPB1, HSPD1, HSPE1, HSPH1, HTATIP2, ICOS, ID2, ID3, IER3, IFI16, IFI27, IFI35, IFI44, IFI44L, IFI6, IFIH1, IFIT1, IFIT3, IFIT5, IFITM1, IFITM2, IFITM3, IFT25, IGFLR1, IL12RB2, IL1R2, IL21R, IL2RA, IL32, IL6ST, ILF2, INSIG1, IRF1, IRF4, IRF7, ISG15, ISG20, JPT1, KLHDC7B, KPNA2, LAG3, LAMP3, LAP3, LAYN, LCP2, LDHA, LGALS1, LGALS3BP, LGALS9, LIMA1, LMNA, LPXN, LSM2, LTA, LTAP1, LY6E, LYST, MAP1LC3B, MAP2K3, MAP3K8, MAPK1IP1L, MAT2A, MDH1, MIF, MRPL18, MRPS6, MT1E, MT2A, MTHFD2, MX1, MX2, MYD88, MYL6, NAMPT, NAPA, NDFIP1, NDUFA6, NDUFB4, NDUFS5, NDUFV2, NFE2L2, NFKB2, NFKBIA, NFKBIZ, NINJ1, NKG7, NME1, NOP58, NR4A1, NR4A2, NR4A3, NT5C3A, NUDT21, NUP58, OAS1, OAS2, OAS3, OASL, ODC1, PALM2AKAP2, PARK7, PARP12, PARP9, PCGF5, PDCL3, PDE4B, PDE4D, PDIA6, PELI1, PFKFB3, PGAM1, PGK1, PHF11, PHLDA1, PHLDA2, PIM2, PIM3, PKM, PLIN2, PLSCR1, PMAIP1, PML, PMVK, PNPT1, POLR2E, POMP, PPA1, PPM1K, PPP2CA, PPP2R1A, PRDM1, PRDX1, PRDX2, PRDX3, PRDX4, PRDX5, PRMT1, PRPF40A, PSMA3, PSMA5, PSMA6, PSMA7, PSMB1, PSMB2, PSMB3, PSMB6, PSMB8, PSMB9, PSMD11, PSMD14, PSMD7, PSMD8, PSME2, PTMS, PTP4A1, PTP4A3, PTPN1, RAB1B, RAB9A, RAC2, RAN, RANBP1, RBKS, RBM4, RBX1, REL, RELB, RFTN1, RGCC, RGS1, RGS10, RGS2, RHBDD2, RHOA, RHOC, RHOG, RIGI, RNASEK, RNF114, RNF181, RPL22L1, RSAD2, RTP4, S100A4, SAMD9, SAMD9L, SAMSN1, SAP18, SAT1, SATB1, SCAND1, SDF4, SEC11C, SEC13, SEC14L1, SEC61B, SELENOK, SERBP1, SERPINB1, SERPINB9, SERTAD1, SF3B4, SH2D2A, SH3BGRL, SHFL, SIRPG, SLC25A3, SLC3A2, SLC7A5, SNRPB, SNRPC, SNX5, SNX6, SNX9, SOCS1, SOCS3, SOD1, SOD2, SOX4, SP100, SP110, SP140, SPATS2L, SPCS1, SQOR, SQSTM1, SRA1, SRGN, STARD7, STAT1, STAT3, STIP1, STX11, SUB1, SUMO2, SYNGR2, SYTL3, TANK, TAP1, TCP1, TENT5C, TESC, TIFA, TIPARP, TMEM50A, TNFAIP3, TNFRSF18, TNFRSF1B, TNFRSF4, TNFRSF9, TNFSF10, TNIP1, TNIP2, TNIP3, TOP1, TPI1, TPM3, TPM4, TRAF1, TRIM22, TRIM69, TUBA1B, TUBA1C, TUBB, TUBB4B, TXN, TXNDC17, TYMP, U2AF1, UBB, UBC, UBE2A, UBE2B, UBE2D3, UBE2L6, UBE2V1, UQCRC2, USP18, VAMP5, VCP, VDAC1, VDR, VPS37B, WARS1, WDFY1, XAF1, YPEL5, YWHAB, YWHAZ, ZBP1, ZBTB1, ZBTB32, ZC3H12A, ZFAND2A, ZFAND5, ZFP36, ZNF331, ZNFX1
Column: 41467_2023_37614_MOESM4_ESM.xlsx-Sheet1-Gene
Caption: Tregs affected by NPC cells at single-cell resolution, we established a large-scale cohort containing **1**  Supplementary Data 1

Paper: PMC10079957
